Paper: PMC5576187
Source: Rummagene, which extracts columns of genes from supplementary tables. Genes are given as human symbols even where the study used another organism, and not in the table's order.

Column: v1.xml-Table_1-Unnamed_3
Genes (5): E2F1 CADM1 RAB22A CTNNA1 KRAS
